Gene lists read by software from the paper's tables and supplementary files (Rummagene). Names were converted to human gene symbols, whatever the organism studied; row order is not kept.

Genes (11): CCNA2, CCNB1, CCND1, CCND2, CCND3, CCNE1, CDK1, CDK2, CDK4, CDK6, GAPDH
Column: pharmaceutics-16-01220.nxml-Table_4-Genes

Paper: PMC11434936
